Paper: PMC2323243
Gene lists read by software from the paper's tables and supplementary files (Rummagene). Names were converted to human gene symbols, whatever the organism studied; row order is not kept.

Column: gb-2007-8-7-r147.nxml--Gene_region
Caption: at 37°C using 1 μg of total RNA as a template, 100 pmol of oligo(dT1**5**)  PCR primer pairs for quantitative real-time PCRACOX1ANGPLT4APOC3CPT1BPPARaCYP4F8LASS1NR2F6PAK4RVRaSLC27A5SULT2A1UCP3TIMM13RPLP0
Genes (6): APOA1 SULT2A1 ACOX1 UCP3 APOC3 ANGPTL4

Column: gb-2007-8-7-r147.nxml--Genomic_region
Genes (7): ACOX1 APOA1 CPT1B SULT2A1 APOC3 ANGPTL4 UCP3

Column: gb-2007-8-7-r147.nxml--Ensembl_ID_human
Genes (109): COMP FXYD5 CACNA1A TPM4 STK11 ZNF426 NCLN LIPE JUND CDKN2D RDH8 TIMM44 BST2 GET3 KLK11 UBE2S TMED1 KLK12 ANGPTL4 S1PR5 UPF1 MYO9B DBP KLK15 GIPR HIPK4 ETFB ZNF507 GMFG MIDN SPHK2 PNPLA6 ZNF446 PTPRH HSPB6 PHLDB3 CC2D1A LRP3 WDR83 TSSK6 HPN SULT2A1 AP1M1 KLK8 ACTN4 EFNA2 TJP3 NR2F6 LPAR2 S1PR4 ZNF420 PAK4 DMKN TMEM38A CCNE1 LRG1 ADAMTSL5 GMIP DMPK NKG7 BCAT2 EXOSC5 CIRBP TIMM13 ZBTB45 SLC27A5 KCNC3 ARHGAP45 SLC35E1 PTH2 PSENEN ACP4 LIN7B MAST3 TTC9B LSM4 PRAM1 CAPNS1 GRWD1 JOSD2 MRPL4 TMEM143 ZFP28 DMWD KLK5 TBC1D17 FCGRT STXBP2 SYNGR4 CLDND2 RETN RAB4B CD320 PLVAP PRKD2 CLASRP KLK10 DYRK1B AKT1S1 BEST2 PTOV1 ELOF1 ZNF524 ARHGAP33 ISOC2 CREB3L3 LHB FKBP8 IGFLR1

Column: gb-2007-8-7-r147.nxml--Gene
Genes (11): UCP3 CPT1B ACOX1 APOC3 SULT2A1 PAK4 NR2F6 RPLP0 CYP4F8 TIMM13 SLC27A5
